Source: Rummagene, which extracts columns of genes from supplementary tables. Genes are given as human symbols even where the study used another organism, and not in the table's order.

Genes (5): CALCA, DAPK1, RARB, RASSF1, TIMP3
Column: 1746-1596-9-45.pdf-2-Genes; 1746-1596-9-45.pdf-4-Genes

Paper: PMC3944809
